Paper: PMC9812774
Source: Rummagene, which extracts columns of genes from supplementary tables. Genes are given as human symbols even where the study used another organism, and not in the table's order.

Column: 41409_2022_1828_MOESM1_ESM.docx-1-Gene
Caption: Hospital (TUH; adults). We analyzed whole exome sequencing (WES) data in three patient cohorts: **1**  Supplemental Data
Genes (181): PRF1 SAMD9L IL7R RPL11 RPL35 NCF2 CD70 LRP5 KRAS NHP2 CD27 RPS19 RAG1 FANCE CYCS AICDA FANCC ETV6 BRAF SLX4 ANKRD26 FANCD2 TERT FASLG TSR2 SHOC2 MAP2K1 CA2 MYH9 BRCA1 CBL PMS2 SOS2 SAMD9 FANCF NBN TUBB1 RPS24 MAD2L2 RPL18 NCF4 G6PC3 BRCA2 RAD51 RUNX1 MYD88 ERCC6L2 MBD4 HRAS FANCI CLPB RPS28 STAT3 FANCA XIAP THPO PRKCD DCLRE1C GATA2 RAG2 MTHFD1 JAGN1 RPS29 RPS26 PTPRJ NRAS CXCR4 SH2D1A RPL27 MAP2K2 TNFRSF11A RPL9 RPL36 PTPRC HAX1 CYBB RPL26 DDX41 RPS15A UNG IKZF1 PAX5 RTEL1 POT1 CYBA ABCD1 TNFSF11 SBDS CD40 ELANE RPL35A RIT1 NHEJ1 JAK3 KIT CDAN1 DKC1 SRP54 GFI1 OSTM1 JAK2 VPS45 LYST FANCL HOXA11 SOS1 LIG4 CSF3R RPL15 UBE2T DNAJC21 RAB27A MPL NAF1 CLCN7 XRCC2 CASP10 RNF168 ITK FANCM RASA2 NBEAL2 MPO PLEKHM1 RBM8A KLF1 FANCG MECOM WAS RPS27A FLNA NCF1 RPS15 TET2 RAD51C ATM TINF2 SNX10 SRP72 RPS27 VPS13B USB1 RPS10 RPL5 SBF2 RPL31 EZH2 GATA1 RAF1 MLH1 KIF23 CD40LG ACD TCIRG1 CEBPA ATRX CTLA4 MSH2 MSH6 RPS17 WIPF1 IL2RG IKZF5 RPS7 NF1 FAS WRAP53 PTPN11 SEC23B NOP10 BRIP1 BLM CTC1 FANCB PARN TP53 ERCC4 RRAS PALB2 ADA LZTR1

Column: 41409_2022_1828_MOESM1_ESM.docx-2-Gene
Caption: Hospital (TUH; adults). We analyzed whole exome sequencing (WES) data in three patient cohorts: **1**  Supplemental Data
Genes (114): TMEM127 ERCC4 SDHA ERCC2 CDKN1C POT1 POLD1 AIP RIT1 SMARCB1 POLE PALB2 CHEK2 ALK NRAS CBL EXT1 PTCH1 BMPR1A EXT2 PHOX2B POLH WRN BRCA2 SDHAF2 MSH6 SDHC SOS1 MEN1 REST DIS3L2 SMAD4 RAF1 MAP2K2 KIT BAP1 RHBDF2 MET RB1 SHOC2 PRKAR1A RAD51C EPCAM BRIP1 DDB2 BLM CDC73 MITF TSC1 SDHB FH HOXB13 VHL KRAS RET GREM1 SOS2 SDHD RPS20 CDH1 BRCA1 MAX CYLD MLH3 GPC3 MLH1 NF2 MAP2K1 CEP57 ERCC3 LZTR1 MSH3 NTHL1 RAD51D TERT NBN BARD1 NF1 MUTYH CDKN1B HRAS AR BUB1B CDK4 TP53 FLCN AXIN2 EGFR GALNT12 RASA2 ATM WT1 PMS2 FANCM PTPN11 ERCC5 DICER1 PTEN MSH2 TSC2 RECQL4 RRAS ATR SMARCA4 PDGFRA STK11 APC BRAF FAM111B HNF1A XPA SUFU XPC CDKN2A

Column: 41409_2022_1828_MOESM1_ESM.docx-3-Gene
Caption: Hospital (TUH; adults). We analyzed whole exome sequencing (WES) data in three patient cohorts: **1**  Supplemental Data
Genes (73): HFE ACTA2 LDLR TNNI3 TRDN SDHAF2 DSG2 NF2 DSP FBN1 SDHC SDHB MAX BRCA2 MSH2 PTEN ATP7B MEN1 BTD PKP2 HNF1A APC STK11 SMAD3 SMAD4 WT1 MYL2 PRKAG2 ACVRL1 KCNQ1 APOB RB1 ACTC1 SDHD COL3A1 MYL3 PCSK9 TMEM127 OTC PMS2 ENG TSC2 CACNA1S LMNA MYBPC3 MSH6 MYH11 KCNH2 TGFBR1 MLH1 FLNC DSC2 GLA MUTYH PALB2 BMPR1A RYR2 SCN5A RYR1 BRCA1 TMEM43 RPE65 MYH7 TGFBR2 TTN TSC1 TP53 VHL GAA TPM1 RET TNNT2 CASQ2

Column: 41409_2022_1828_MOESM1_ESM.docx-4-Gene
Caption: Hospital (TUH; adults). We analyzed whole exome sequencing (WES) data in three patient cohorts: **1**  Supplemental Data
Genes (16): TERT HOXB13 POT1 CHEK2 FANCM ATR RUNX1 ERCC6L2 EGFR BRCA1 CEBPA GATA2 AR DDX41 BRCA2 PALB2

Column: 41409_2022_1828_MOESM1_ESM.docx-5-Gene
Caption: Hospital (TUH; adults). We analyzed whole exome sequencing (WES) data in three patient cohorts: **1**  Supplemental Data
Genes (12): OTC WT1 SAMD9 HOXB13 CHEK2 FANCM ADA2 RAD51D ATM ANKRD26 GATA2 MYH7

Column: 41409_2022_1828_MOESM1_ESM.docx-6-Gene
Caption: Hospital (TUH; adults). We analyzed whole exome sequencing (WES) data in three patient cohorts: **1**  Supplemental Data
Genes (27): CD40LG MUTYH GATA2 IL2RG LIG4 TTN MSH6 ABCD1 FANCM PMS2 OTC CYBB ADA2 XIAP TCIRG1 MITF FANCG SDHC LZTR1 ANKRD26 AR HOXB13 HFE TERT CHEK2 WAS TP53
